Gene lists read by software from the paper's tables and supplementary files (Rummagene). Names were converted to human gene symbols, whatever the organism studied; row order is not kept.

Genes (9): CEBPD, GATA2, GATA3, GFI1, GFI1B, HNF1A, HNF1B, HOXA4, VSX1
Column: mmc4.xlsx-SNP_variants-Ensemble_ID; mmc4.xlsx-SNP_variants-Gene_Symbol
Caption: See also Figure S3 and **Table S8**  Table S8. SNP Variants Surrounding Genomic Regions of TFs Associated with Trained Immunity, Related to Figure 5

Genes (29): BAGE, COL22A1, CPNE5, CXCL6, ELL, ENSA, FANK1, FOS, IZUMO1R, JUN, KDM6B, KIAA2013, KIF5C, KMT2C, LINGO2, MCL1, MITF, MPC1, NFKB2, PRDM1, RARA, RBP4, SEMA6B, SLC25A51, SMAD3, SPRY3, STRADA, UCHL3, ZFP36
Column: mmc5.xlsx-Tabelle1-SYMBOL
Caption: al., 2014 in homeostatic CD14+ monocytes 90 days post-vaccination (Figures 6B, 6C, and S4D; **Tables S10**)  Table S10. Core Set of DA Regions in CD14+ Monocytes from BCG-Vaccinated Individuals (D0 Versus D90), Related to Figure 6

Genes (807): A1CF, AAK1, ABCA9, ABCC11, ABCC9, ABCD2, ABI3, ACMSD, ACP3, ACSM2A, ACTC1, ACTG2, ADAM10, ADAM12, ADAM33, ADAMTS16, ADAMTS17, ADAMTS18, ADAMTS20, ADAMTSL3, ADAP1, ADAP2, ADCY1, ADCY2, ADCY4, ADGRD1, ADH1B, ADI1, AFF3, AGBL1, AGBL4, AIFM2, ALDH1A2, ALDH7A1, ALG11, ALOX5, AMD1, ANGPTL4, ANKDD1B, ANKRD29, ANKRD31, ANKS1B, ANXA8L1, AP2B1, AP2S1, AP3B1, APOB, APOH, APOL2, ARFGAP1, ARHGAP20, ARHGAP24, ARHGAP28, ARHGAP29, ARID3A, ARK2N, ARL5B, ARPC1B, ARRDC1, ARSF, ASB2, ASB3, ASGR2, ASMT, ATF1, ATP10B, ATP11A, ATP1A2, ATP5F1D, ATP9B, ATRIP, AUNIP, B3GNT7, B4GALNT2, BATF, BHLHE40, BICC1, BLOC1S6, BMF, BMPR1A, BOLL, BRD7, BTLA, BTN2A2, C10orf53, C20orf96, C3AR1, C4orf17, C5, C7orf25, C8orf34, CA1, CA10, CA5A, CACNA2D1, CACNA2D3, CACNB4, CACNG8, CAPN6, CASP3, CATSPERB, CATSPERT, CC2D2B, CCDC124, CCDC13, CCDC170, CCDC178, CCDC190, CCDC80, CCR1, CCR2, CCT6B, CD160, CD1C, CD1D, CD1E, CD300C, CD300E, CD36, CD3G, CD4, CD68, CDH13, CDH19, CDH23, CDH6, CDKL5, CDON, CEBPD, CEP63, CEP85L, CFAP251, CFAP61, CFAP69, CFAP97D1, CFP, CHI3L2, CHIT1, CHLSN, CHODL, CHP2, CHRNB4, CHST15, CHST9, CIAO3, CIMAP1B, CKAP4, CLDN11, CLDN18, CLEC10A, CLEC12B, CLEC4E, CLEC4G, CLEC5A, CLEC7A, CLMP, CLN5, CLP1, CLPB, CLXN, CMKLR1, CNBD1, CNOT9, CNTN6, COASY, COL19A1, COL22A1, COL6A3, CORO2B, CORO7, CPM, CPN2, CPSF3, CPT1C, CR1, CRB1, CREB3, CREB5, CRIP1, CRISPLD2, CSDE1, CTSB, CTSS, CTTNBP2, CTU2, CTXN3, CUX1, CX3CR1, CYBB, CYFIP1, CYP2D6, CYP39A1, CYP46A1, CYP7A1, CYSLTR1, DAAM2, DCAF12, DCC, DCDC1, DCLK3, DCN, DCTN4, DDX23, DDX4, DERL1, DEUP1, DHX34, DKK3, DLEU7, DNAAF4, DNASE1L1, DNER, DOCK4, DRC5, DRD3, DSE, DSEL, DTD1, DTX4, DUOX2, DVL1, DYNAP, ECE1, ECT2L, EFCAB3, EGR3, ELAPOR1, ELL3, ELMOD1, ELP1, EMC1, EMP2, ENPP1, EPHA10, EPPIN, EPS8, ERBB4, ERVW-1, ESRRG, ETV7, EVI5L, EYS, F12, F5, FAM110B, FAM111B, FAM114A1, FAM161A, FAM240A, FAM241A, FAS, FBN2, FBXO17, FCER1G, FCGR2A, FCGR2C, FCGR3A, FCN1, FCRL5, FER1L5, FEZ1, FGA, FGD2, FGF13, FGL2, FHDC1, FHOD3, FLACC1, FLVCR2, FMN1, FMN2, FMO1, FNBP4, FOCAD, FPR1, FPR2, FPR3, FREM2, FRK, FRMD3, FRMD4A, FRRS1, FTO, FUT9, GABBR2, GABRB2, GADD45G, GADL1, GALR1, GARNL3, GAS2L3, GAS7, GASK1B, GATAD2A, GHR, GIMAP4, GINS1, GINS4, GIPR, GJA1, GLB1L2, GLDN, GLT1D1, GLT8D2, GMNC, GNAL, GNAO1, GNG2, GPR15, GPRC5A, GREM1, GRIA1, GRIN2B, GRIP2, GRPEL1, GSG1, GSTM3, GSTO2, GUCY1A2, GULP1, H2BC14, H3C6, H4C14, HAS3, HAVCR2, HBA2, HBB, HBEGF, HCAR1, HCAR2, HCK, HDAC4, HEPACAM2, HFE, HHIP, HK3, HMOX2, HNF1A, HNF1B, HNRNPA1L3, HPF1, HPS5, HPSE, HRH1, HRK, HS6ST3, HSD11B1, HTN3, HTR2A, HTRA4, IDO1, IDO2, IFI30, IFI6, IGSF5, IL10RA, IL18RAP, IL1R1, IL1R2, IL1RN, IL7R, ILDR2, INO80C, INO80E, INPP5B, IQCF3, IRF4, ISG15, ITGAX, KALRN, KAZN, KCNA5, KCNB1, KCNC3, KCND3, KCNJ15, KCNJ6, KCNK13, KCNN2, KCNQ1, KCNQ2, KCNV1, KCTD12, KDR, KIAA1217, KIAA1671, KLB, KLHL33, KLRC4-KLRK1, KLRF1, KNOP1, KPNA5, KRT6A, KRTAP9-7, KSR2, KYNU, LAMA1, LAMTOR2, LARP4B, LARS2, LFNG, LGALS1, LGALS12, LGALS2, LGALS3, LIG3, LILRA1, LILRA5, LILRB3, LILRB4, LMCD1, LMNB1, LMNTD1, LONRF2, LPA, LPAR6, LRCH3, LRP1, LRP12, LRP2, LRRC2, LRRC55, LRRK2, LRRN2, LTV1, LUZP2, LY86, LYZ, MAB21L1, MAB21L2, MAB21L3, MAB21L4, MAGI2, MAN1C1, MAP2K2, MAP4K5, MAPK1IP1L, MAPK9, MARCO, MASP1, MCFD2, MCOLN3, MDFI, MDFIC, MEGF9, MEIS3, MET, MFNG, MGP, MKNK1, MNDA, MOCOS, MOGAT2, MOSMO, MOSPD2, MPEG1, MRAS, MRFAP1L1, MRGPRG, MRLN, MROH7, MRPL19, MRPL55, MS4A10, MS4A14, MS4A6A, MS4A7, MTMR2, MVP, MX2, MYL10, MYO1A, MYT1L, NAV1, NAV3, NBPF4, NCCRP1, NCF2, NCF4, NCOA3, NEDD9, NEGR1, NEK8, NETO1, NFASC, NHSL1, NIBAN3, NIPAL1, NKPD1, NLRC4, NLRP1, NMUR1, NOS1, NOTCH3, NOX5, NPAS2, NPFFR1, NPIPB11, NRG1, NRP1, NRROS, NRXN3, NTN4, NTRK3, OGFOD2, OLFM1, ONECUT1, OPRM1, OR11A1, OR5H14, OSCAR, OSER1, OSTM1, OTUD7B, P2RY13, P2RY6, P4HA3, PAH, PAK1, PALM2AKAP2, PATE2, PAX5, PCDH19, PCDHA4, PCDHB12, PCK1, PDE3B, PDE4A, PDLIM3, PEAK1, PID1, PIH1D1, PIWIL1, PKD1L2, PKNOX2, PLA2G7, PLBD1, PLCL1, PLCXD3, PLEKHG4, PLEKHH2, PLEKHS1, PLN, PLXDC1, PLXNA3, POGZ, POTEI, PPIAL4G, PPIL6, PPM1G, PPP1CC, PPP1R1B, PPTC7, PRAMEF9, PRDM14, PRDM7, PRDX5, PRELP, PRKAA2, PRND, PSD4, PSME1, PTAFR, PTGIS, PTPN14, PTPRJ, PTPRO, PTPRR, PXYLP1, PYGO1, PYHIN1, R3HDML, RAB30, RAB31, RAB3B, RABGAP1L, RAPGEF4, RARB, RASEF, RASGRF2, RASSF4, RASSF8, RBM3, RBMS3, RBP1, RBP7, REEP5, RELN, REV3L, RGS21, RGS9, RHBG, RIC1, RIMS3, RIN2, RIPOR1, RNASEH2A, RNF14, RNF181, RNF220, ROR1, ROR2, RORC, RP1, RP9, RRAGC, RS1, RTF1, RTN1, RYR2, S100A12, S100A8, S100A9, S1PR3, SAMHD1, SASH3, SCART1, SCN5A, SCUBE2, SDCCAG8, SDF4, SECISBP2L, SELENOO, SEMA5A, SENP1, SERHL2, SERPINA1, SERPINA10, SERPINB5, SERPINB8, SERPINB9, SERPINF2, SESN3, SETD6, SFR1, SFSWAP, SGCB, SGK1, SGMS2, SH2D3C, SHH, SHISA9, SIGLEC1, SIGLEC7, SIRPB1, SIX4, SLAMF7, SLC14A2, SLC16A12, SLC18A1, SLC22A10, SLC22A2, SLC25A18, SLC39A10, SLC39A13, SLC46A2, SLC49A3, SLC4A1, SLC4A3, SLC52A3, SLC6A12, SLC6A17, SLC7A11, SLC7A7, SLITRK6, SMAD2, SMARCB1, SNAI1, SNAI3, SNURF, SNX1, SNX24, SORBS3, SOX30, SPATS2L, SPOCK1, SPPL2A, SPR, SRD5A1, SRXN1, SSTR2, ST6GALNAC2, ST8SIA1, STAB2, STARD8, STBD1, STK16, STK25, STK32A, STOML1, STOML2, SUDS3, SUGP2, SULF2, SULT1B1, SULT2A1, SURF2, SV2C, SYCE3, SYCP1, SYN3, SYNPO2, SYT12, SYT13, SYT16, SYT2, SYT6, SYTL1, TACC2, TARM1, TATDN3, TBC1D3G, TBC1D8B, TBC1D9, TBX3, TECRL, TECTA, TEKT5, TENM1, TG, TGFBI, TGFBR3, THBS1, THEMIS, TIAM1, TIFA, TINCR, TIPARP, TKTL2, TLCD4, TLDC2, TLR2, TLR8, TMED9, TMEM170B, TMEM182, TMEM201, TMEM212, TMEM45A, TMOD3, TMPRSS4, TNF, TNFRSF1B, TNFRSF8, TNFRSF9, TNR, TNS4, TPD52L3, TPH2, TRA2B, TREM1, TRIM10, TRPC3, TRPM7, TRPV2, TRPV3, TSHZ3, TSPAN17, TTC6, TTC7A, TTR, TUBB8, TUNAR, UBE2R2, UBE2V2, UBL4A, UBXN8, UGT2A1, UNC80, UPP2, URGCP-MRPS24, USE1, USP26, VAT1, VAV2, VGLL3, VPS26C, VPS37C, VSTM2A, VWA3B, WDPCP, WDR37, WDR87, WLS, WNT5A, WTIP, WWC1, XYLT2, YIPF6, ZBP1, ZCWPW1, ZDBF2, ZFAND1, ZFP36L1, ZNF217, ZNF396, ZNF503, ZNF556, ZNF578, ZNF581, ZNF641, ZNF771, ZNF799, ZNF804B, ZNF843, ZPLD1, ZZEF1
Column: mmc3.xlsx-Tabelle1-Gene
Caption: Christ et al., 2018, Mitroulis et al., 2018, Sander et al., 2017 (Figure 3B; **Table S3**)  Table S3. DEGs in HSPCs (D0 versus D90) from BCG-Vaccinated Individuals, Related to Figures 3–5

Paper: PMC7295478
